Paper: PMC12294509
Source: Rummagene, which extracts columns of genes from supplementary tables. Genes are given as human symbols even where the study used another organism, and not in the table's order.

Column: ijms-26-06681.nxml-Table_1-Gene_Name
Genes (33): AMH, ARTN, BMP10, BMP15, BMP2, BMP3, BMP4, BMP5, BMP6, BMP7, BMP8A, GDF10, GDF11, GDF15, GDF2, GDF3, GDF5, GDF6, GDF9, GDNF, INHA, INHBA, INHBB, INHBC, INHBE, LEFTY1, MSTN, NODAL, NRTN, PSPN, TGFB1, TGFB2, TGFB3
